Paper: PMC11880812
Source: Rummagene, which extracts columns of genes from supplementary tables. Genes are given as human symbols even where the study used another organism, and not in the table's order.

Column: Table1.docx-1-Factor; Table1.docx-7-Gene
Genes (10): ADPGK CS GAPDHS HNRNPA1 PGAM1 PGK1 PIM2 PTK2 VDAC1 YWHAZ

Column: Table2.xlsx-r_2-Gene_Symbol
Genes (170): AAAS ACACA ACLY ADPGK AKT1 ALDOA ALDOB ALDOC BPGM BSG CA9 CAV1 CBFA2T3 CS CTNNB1 DBNL DLD EGFR EGLN3 ENO1 ENO2 ENO3 ENO4 EP300 EPAS1 ERBB2 FARP1 FASN FBP1 FBP2 FH FLCN FOXK1 FOXK2 FOXM1 FOXO3 FZR1 G6PC1 G6PD GAPDH GAPDHS GCG GCK GCKR GLO1 GLS GOT1 GOT2 GPD1 GPD2 GPI H6PD HDAC1 HIF1A HK1 HK2 HK3 HKDC1 HNRNPA1 HNRNPA2B1 HSF1 HSP90B1 HSPA5 IDH1 IGF1R INS INSR ISCU KRAS LDHA LDHAL6B LDHB LDHC LIN28A MDH1 MDH2 MLXIPL MPC1 MPC2 MTOR MYC NFE2L2 NPM1 NUP133 NUP214 NUP93 NUP98 NXNL1 OGT PARP1 PARP14 PC PCK1 PCK2 PDHA1 PDHB PDK1 PDK3 PDK4 PDPR PFKFB1 PFKFB2 PFKFB3 PFKFB4 PFKL PFKM PFKP PGAM1 PGAM2 PGAM4 PGK1 PGK2 PGP PHGDH PIM2 PKLR PKM PPARG PPBP PPP2CA PPP2CB PPP2R1A PPP2R1B PPP2R5D PRKAA1 PRKAA2 PRKAB1 PRKACA PRKACB PRKACG PRXL2C PTBP1 PTEN PTK2 RB1 RELA RPS6KB1 RRAD SDHB SEC13 SIRT1 SIRT3 SIRT6 SLC16A1 SLC16A4 SLC25A1 SLC2A1 SLC2A2 SLC2A3 SLC2A4 SLC2A5 SLC2A6 SLC37A4 SLC45A2 SOD1 STAT3 TGFB1 TIGAR TKT TP53 TPI1 TPP2 TRAP1 UCP2 VDAC1 VEGFA VHL YAP1 YWHAZ ZBTB7A

Column: Table2.xlsx-169-Gene_Symbol
Genes (169): AAAS ACACA ACLY ADPGK AKT1 ALDOA ALDOB ALDOC BPGM BSG CA9 CAV1 CBFA2T3 CS CTNNB1 DBNL DLD EGFR EGLN3 ENO1 ENO2 ENO3 ENO4 EP300 EPAS1 ERBB2 FARP1 FASN FBP1 FBP2 FH FLCN FOXK1 FOXK2 FOXM1 FOXO3 FZR1 G6PD GAPDH GAPDHS GCG GCK GCKR GLO1 GLS GOT1 GOT2 GPD1 GPD2 GPI H6PD HDAC1 HIF1A HK1 HK2 HK3 HKDC1 HNRNPA1 HNRNPA2B1 HSF1 HSP90B1 HSPA5 IDH1 IGF1R INS INSR ISCU KRAS LDHA LDHAL6B LDHB LDHC LIN28A MDH1 MDH2 MLXIPL MPC1 MPC2 MTOR MYC NFE2L2 NPM1 NUP133 NUP214 NUP93 NUP98 NXNL1 OGT PARP1 PARP14 PC PCK1 PCK2 PDHA1 PDHB PDK1 PDK3 PDK4 PDPR PFKFB1 PFKFB2 PFKFB3 PFKFB4 PFKL PFKM PFKP PGAM1 PGAM2 PGAM4 PGK1 PGK2 PGP PHGDH PIM2 PKLR PKM PPARG PPBP PPP2CA PPP2CB PPP2R1A PPP2R1B PPP2R5D PRKAA1 PRKAA2 PRKAB1 PRKACA PRKACB PRKACG PRXL2C PTBP1 PTEN PTK2 RB1 RELA RPS6KB1 RRAD SDHB SEC13 SIRT1 SIRT3 SIRT6 SLC16A1 SLC16A4 SLC25A1 SLC2A1 SLC2A2 SLC2A3 SLC2A4 SLC2A5 SLC2A6 SLC37A4 SLC45A2 SOD1 STAT3 TGFB1 TIGAR TKT TP53 TPI1 TPP2 TRAP1 UCP2 VDAC1 VEGFA VHL YAP1 YWHAZ ZBTB7A
